Source: Rummagene, which extracts columns of genes from supplementary tables. Genes are given as human symbols even where the study used another organism, and not in the table's order.

Genes (23): BCL2 CALM1 ESR1 FOXG1 FOXO1 GABRA1 GLI2 GRIN2B GRM3 IL10RB KALRN MAPK6 MMP19 MMP9 PIK3CB PTEN SLC6A1 SMAD4 TBP TGFBR2 TRAF6 TSC22D3 WNT2B
Column: 12864_2021_8003_MOESM1_ESM.docx-2-Supplementary_Table_3_miRNA_and_gene_targets_for_expression_testing_1; 12864_2021_8003_MOESM1_ESM.docx-3-Supplementary_Table_4_Forward_and_reverse_qPCR_primers
Caption: microscope images of cell cytology and group behavior differences are shown in Supplementary Fig. **1**  Additional file 1

Paper: PMC8480023
